Source: Rummagene, which extracts columns of genes from supplementary tables. Genes are given as human symbols even where the study used another organism, and not in the table's order.

Genes (14): FOLR3, FUT2, TCN1, MMUT, MMAA, ALPL, CUBN, CD320, FUT6, ABCD4, MTHFR, MMACHC, TCN2, CLYBL
Column: 41416_2021_1383_MOESM1_ESM.docx-1-Unnamed_3
Caption: for the associations of the B vitamin-associated SNPs with cancer from the UK Biobank study**1**  Supporting materials

Genes (12): ALPL, ABCD4, CD320, CLYBL, CUBN, MTHFR, FUT2, TCN1, MMUT, MMAA, FOLR3, TCN2
Column: 41416_2021_1383_MOESM1_ESM.docx-2-Unnamed_3
Caption: for the associations of the B vitamin-associated SNPs with cancer from the UK Biobank study**1**  Supporting materials

Paper: PMC8184856
